Paper: PMC11302436
Source: Rummagene, which extracts columns of genes from supplementary tables. Genes are given as human symbols even where the study used another organism, and not in the table's order.

Column: ijpr-23-1-144266.nxml-Table_5-Identifier
Genes (19): BAD BCL2 BCL2L11 BECN1 CCNA1 CCNA2 CCNB1 CDC25C CDH17 CDK1 CDK7 CTNNA1 CTNNB1 EGF GAS6 MAP3K7 RIPK1 TAB1 TAB2
